Paper: PMC9121553 (part 5 of 6)
Gene lists read by software from the paper's tables and supplementary files (Rummagene). Names were converted to human gene symbols, whatever the organism studied; row order is not kept.

Column: 12993_2022_191_MOESM1_ESM.xlsx-Sheet3-Unnamed_3
Caption: Genes whose expression pattern correlated with DCX, COMT, and FMR**1**  Additional file 1: Workbook S1. DCX, COMT, and FMR1 hippocampal gene correlates
Genes (1438): A2M, A2ML1, A4GALT, AANAT, ABCB1, ABCC11, ABCC3, ABCC6, ABCG2, ABHD11, ABHD14B, ABHD15, ABHD17A, ABHD4, ABI3, ABI3BP, ABTB1, ACAA1, ACACB, ACADS, ACADVL, ACAN, ACAP1, ACBD4, ACBD7, ACOT1, ACOT6, ACOX2, ACP6, ACR, ACSF2, ACSL5, ACTN4, ACY1, ADAM15, ADAM33, ADAM8, ADAMTSL2, ADAMTSL4, ADCY4, ADGB, ADGRD2, ADGRE1, ADGRE2, ADHFE1, ADIG, ADIRF, ADORA2B, ADRA2B, ADRB1, ADRB2, ADSS1, AEBP1, AFAP1L2, AGFG2, AGT, AGTRAP, AIFM2, AIFM3, AK1, AK7, AK8, AKAP19, AKR1C3, AKR7A3, ALDH1L1, ALDH2, ALDH3B1, ALDH4A1, ALDH6A1, ALDH7A1, ALDOC, ALOX5AP, ALPL, ALS2CL, AMPD3, AMT, ANGPTL2, ANGPTL4, ANGPTL6, ANGPTL8, ANKRD35, ANKRD54, ANKRD65, ANKRD9, ANO1, ANO7, ANXA1, ANXA2, ANXA2R, AP5S1, APOBEC3D, APOBEC3F, APOBEC3G, APOBR, APOC1, APOC2, APOC4, APOE, APOL1, APOL2, APOL3, ARAP1, ARHGAP25, ARHGAP27, ARHGAP30, ARHGAP31, ARHGAP6, ARHGAP9, ARHGDIB, ARHGEF10, ARHGEF15, ARHGEF16, ARHGEF26, ARID5A, ARMH1, ARPC1B, ARSA, ARSG, ASIC4, ASL, ATP10A, ATP13A4, ATP1A2, ATP1B2, ATP4B, ATP5F1D, ATP8B3, AVPI1, AXL, B2M, B3GNT7, B3GNT9, BAD, BAG3, BAIAP2L2, BAIAP3, BARX2, BATF2, BBOF1, BBOX1, BCAM, BCAN, BCAP31, BCAT2, BCL3, BCL6, BCO2, BDH2, BEST1, BGN, BHLHE41, BLVRB, BMP7, BMPR1B, BSG, BST2, BTBD19, BTD, BTG4, BTN3A2, BTN3A3, C10orf105, C10orf62, C10orf67, C11orf16, C14orf180, C16orf54, C16orf86, C16orf89, C16orf96, C19orf25, C1QA, C1QL1, C1QL2, C1QTNF12, C1QTNF8, C1R, C1orf87, C22orf15, C2orf81, C4B, C5AR1, C7orf57, C9orf50, CA4, CA5A, CABCOCO1, CACNG6, CALHM5, CAMP, CAPN12, CAPS, CAPSL, CARD10, CARD19, CARD6, CARMIL1, CASKIN2, CASP10, CASP4, CASP5, CASTOR1, CATIP, CATSPERD, CAVIN1, CBR1, CBY3, CCDC13, CCDC154, CCDC159, CCDC17, CCDC170, CCDC190, CCDC3, CCDC33, CCDC60, CCDC69, CCDC78, CCDC80, CCDC88B, CCDC89, CCDC9B, CCL2, CCM2L, CCNP, CCR10, CCR7, CD164L2, CD27, CD300LB, CD302, CD34, CD4, CD58, CD59, CD63, CD74, CD79B, CD81, CD82, CD9, CDA, CDC50B, CDHR4, CDK2AP2, CEBPA, CEBPB, CEBPD, CERS1, CFAP100, CFAP107, CFAP126, CFAP144, CFAP157, CFAP161, CFAP184, CFAP251, CFAP276, CFAP299, CFAP45, CFAP46, CFAP47, CFAP52, CFAP53, CFAP58, CFAP65, CFAP70, CFAP73, CFAP77, CFAP90, CFAP95, CFAP96, CGB7, CGNL1, CH25H, CHAD, CHADL, CHCHD10, CHDH, CHI3L1, CHI3L2, CHPT1, CHST12, CHST6, CHST7, CIB1, CIBAR2, CIITA, CIMAP1B, CIMAP1C, CIMAP1D, CIMAP3, CIMIP2B, CIMIP6, CITED4, CKMT2, CLDN10, CLDN5, CLDND2, CLEC14A, CLEC1A, CLEC2B, CLEC3B, CLIC2, CLMB, CLU, CLXN, CMC4, CMTM5, CMTM8, CNGA4, COBLL1, COL16A1, COL17A1, COL20A1, COL5A3, COL7A1, COMT, COPZ2, COQ9, COX14, COX7A1, COXFA4L2, CPQ, CPT1A, CRACR2B, CRIP1, CRLF1, CRYL1, CSF1, CSF3R, CSPG4, CSPG5, CSRP1, CST3, CTDSP1, CTF1, CTNS, CTSA, CTSD, CTSF, CTSH, CTSL, CTSW, CTSZ, CXCL16, CXCL3, CXCL5, CYB561A3, CYB5R3, CYBA, CYP11A1, CYP17A1, CYP26C1, CYP27A1, CYP4F11, CYP4V2, CYS1, CYSRT1, CYSTM1, CYTH4, DACT2, DAW1, DBI, DBP, DBX2, DCXR, DDIT3, DDO, DEF6, DEGS2, DENND2B, DEXI, DGCR6, DGLUCY, DHRS3, DHRS4L2, DHRS7B, DHX58, DIO2, DIPK2B, DLEC1, DNAAF3, DNAAF6, DNAAF8, DNAH1, DNAH12, DNAH2, DNAH3, DNAI1, DNAI2, DNAI3, DNAI4, DNAJB13, DNAJB2, DNAJC22, DNAJC4, DNMT3L, DNPEP, DNPH1, DOCK6, DPEP2, DPP7, DRAM1, DRC1, DRC10, DRC11, DRC12, DRC7, DRC8, DRD4, DTHD1, DTNA, DTX3L, DUSP15, DYDC2, DYNLRB2, DYNLT4, DYNLT5, ECE1, ECH1, ECHDC2, ECM2, ECT2L, EDEM2, EEF1AKMT1, EEIG1, EFCAB11, EFCAB12, EFEMP1, EFEMP2, EFHD2, EFNA1, EGFL7, EGFL8, EGLN3, EHD2, EHD4, EIF4EBP3, ELF1, EMCN, EMID1, EMILIN1, EML3, EMP2, EMP3, ENDOU, ENG, ENHO, ENKD1, ENKUR, ENPEP, ENPP3, ENTPD2, ENTREP1, EOGT, EPAS1, EPHX1, EPHX2, EPN2, EPS8L2, EPSTI1, ERAS, ERG, ESAM, ETV7, EVA1B, EVA1C, EXOC3L2, EXOSC7, EXPH5, F3, FAH, FAHD2B, FAM107A, FAM110D, FAM167A, FAM186A, FAM3A, FAM47E, FAM81B, FANK1, FAXDC2, FBLN2, FBXO2, FCER1G, FCGRT, FDXR, FES, FGF1, FGF11, FGF22, FGFRL1, FGGY, FGR, FHAD1, FHL5, FIBIN, FILIP1L, FITM1, FKBP2, FKBP8, FLACC1, FLT1, FLT3LG, FMO4, FNDC7, FOSL1, FOXJ1, FOXS1, FRMPD2, FSTL3, FTH1, FTL, FXYD1, FXYD5, G6PC3, GAB3, GABRE, GALR2, GAS2L1, GAS2L2, GAS6, GASK1A, GATA2, GBP3, GCAT, GCSH, GDF1, GDNF, GDPGP1, GEM, GFAP, GGT1, GGT5, GHDC, GIMAP1, GIMAP2, GIMAP6, GIPC3, GJA3, GJB6, GLIPR2, GLUD1, GLUL, GM2A, GMFG, GMPR, GNA14, GNGT2, GNLY, GNPTG, GPC5, GPER1, GPR108, GPR137B, GPR143, GPR146, GPR17, GPR35, GPR37L1, GPR42, GPRC5A, GPRC5B, GPRC5C, GPSM3, GPT, GRAMD1C, GRAMD2A, GRAMD2B, GRAP, GRHPR, GRIN2C, GRIN3B, GSDMD, GSN, GSTK1, GSTM2, GSTM4, GSTO1, GSTT2B, GUK1, HAAO, HACL2, HADHB, HAGHL, HAMP, HAP1, HBD, HCLS1, HCST, HEBP1, HEPACAM, HEPN1, HERC5, HEXA, HFE, HHIPL1, HHIPL2, HIGD1B, HIGD2A, HLA-A, HLA-B, HLA-C, HLA-DRA, HLA-E, HLA-F, HLX, HMGCL, HMX1, HOATZ, HOGA1, HOPX, HRC, HS1BP3, HSD17B14, HSD17B6, HSD17B8, HSD3B7, HSH2D, HSPA12B, HSPA2, HSPB6, HSPB7, HSPB8, HTRA1, HYAL1, ICAM1, ICAM2, ICAM3, ID1, IFFO2, IFI27, IFI27L2, IFI30, IFI35, IFI6, IFIT1, IFIT3, IFITM1, IFITM10, IFITM2, IFITM3, IFNAR2, IFT27, IL12A, IL13RA1, IL17D, IL17RB, IL17RC, IL20RA, IL32, IL6R, INHA, INPP5D, IQCH, IQCK, IRAG1, IRF1, IRF9, ISG15, ISOC2, ITGA7, ITGB4, ITGB5, ITGB6, ITGB7, ITIH5, ITM2C, ITPKB, ITPR3, ITPRID2, ITPRIPL2, IVD, IZUMO4, JAML, JMJD8, JOSD2, KANK1, KANK3, KAT2B, KCNJ16, KCNJ8, KCNK7, KCNMB1, KCNU1, KDELR3, KIAA0040, KIF19, KIF6, KLF15, KLF2, KLF4, KLHDC9, KLHL21, KNCN, KNDC1, KPNA7, KREMEN2, KRTAP5-9, KRTCAP2, LAIR1, LAMB2, LAMP1, LAMTOR1, LAMTOR4, LAX1, LAYN, LBX2, LCA5L, LCAT, LCN12, LCP2, LDHD, LGALS1, LGALS2, LGALS3, LGALS3BP, LGALS9, LGI4, LHCGR, LHFPL1, LHPP, LIMS2, LINGO3, LINGO4, LIPF, LMCD1, LMF1, LMNA, LMNTD1, LMNTD2, LMO2, LPAR3, LPIN3, LPP, LRMDA, LRP10, LRP2BP, LRP4, LRRC18, LRRC23, LRRC25, LRRC43, LRRC46, LRRC56, LRRC70, LRRC71, LRTOMT, LSP1, LST1, LTB, LTBP3, LTBR, LTC4S, LY96, LYL1, LZTR1, MAK, MAP3K11, MAP3K19, MAP3K6, MAP3K7CL, MAP3K8, MAPK12, MAPK3, MAPK4, MARVELD2, MAT1A, MATN2, MB, MCRIP2, MED29, MERTK, METRN, METTL26, MFGE8, MFSD2A, MGARP, MGMT, MGST1, MGST2, MID1IP1, MIF4GD, MLC1, MMP19, MMP28, MMRN2, MOB2, MOB3C, MOCS1, MORN5, MPV17, MRAP, MRGPRF, MRNIP, MRO, MROH6, MRPL41, MSLN, MSRB2, MT1E, MT1F, MT1HL1, MT1M, MT1X, MT2A, MT3, MTARC2, MTCP1, MTMR11, MTSS2, MUC1, MUC20, MUSK, MVP, MX1, MX2, MXRA8, MYBPC1, MYCBPAP, MYEOV, MYL3, MYO1C, MYO1F, MYO1G, MYO7B, MYOM1, MYOZ1, NACC2, NAGLU, NAPSA, NAT14, NCF1, NCMAP, NDRG2, NDUFAF3, NDUFAF8, NDUFS7, NEK8, NENF, NEU4, NFATC1, NFATC2, NFKBIA, NHERF1, NHERF2, NHERF4, NHLRC4, NINJ1, NKAIN4, NKG7, NKX6-1, NLRC5, NLRX1, NMB, NME3, NME9, NMI, NMUR1, NOS3, NOTCH4, NOXA1, NPC2, NPEPL1, NPNT, NQO1, NR0B1, NR1H2, NR1H3, NRN1L, NT5E, NTN5, NTSR2, NUCB1, NUDT17, NUDT22, NUDT7, NUDT8, NUPR1, NXNL2, OAF, OAS2, OAS3, OASL, OAZ2, OCEL1, ODAD1, ODAD3, OLAH, OLIG1, OLIG2, OPLAH, OR2H2, OR7C1, ORAI3, OSCP1, OSGIN1, OSMR, OVOL1, OXER1, P2RX4, P2RY2, PAAF1, PACSIN3, PAMR1, PAPLN, PAQR5, PAQR6, PAQR7, PAQR8, PARP10, PARP12, PARP14, PARP3, PARP9, PATL2, PBXIP1, PCBD1, PCSK7, PCTP, PDGFA, PDGFB, PDLIM2, PEA15, PEAR1, PEBP4, PEX10, PEX11G, PGAM2, PGAP3, PGAP6, PGC, PGGHG, PGM1, PHEX, PHF11, PHKG1, PHLDA3, PHLDB3, PHYHD1, PI16, PIERCE1, PIEZO1, PIGV, PIK3IP1, PIPOX, PIR, PIRT, PKD1L1, PKIG, PLAAT3, PLAAT4, PLAC8, PLAT, PLAU, PLCD1, PLCD3, PLEC, PLEKHA4, PLEKHB1, PLEKHF1, PLEKHH2, PLEKHN1, PLEKHO2, PLIN1, PLIN4, PLIN5, PLK5, PLOD3, PLPP1, PLSCR1, PLSCR4, PLTP, PLXDC1, PLXNB3, PMP22, PNKD, PNPLA2, PNPLA7, PODN, POLD4, POLR3H, PON1, PON2, PON3, POU2AF3, POU5F2, PPARA, PPARD, PPIC, PPM1J, PPP1R13L, PPP1R3C, PPP1R3E, PPP1R3G, PPP2R5A, PRAM1, PRCD, PRCP, PRELP, PRICKLE3, PROB1, PRODH, PRR22, PRR29, PRRG2, PRX, PSENEN, PSMB10, PSMB11, PSMB8, PSMB9, PSME2, PSTPIP1, PTDSS2, PTGDR2, PTH1R, PTK6, PTPRCAP, PTRH1, PXDC1, PYCARD, PYCR2, PYDC1, PYGM, RAB20, RAB31, RAB34, RAB3IL1, RAB43, RAC2, RAMP1, RAMP2, RAMP3, RANBP3L, RANGRF, RAPGEF3, RARG, RARRES2, RASAL3, RASGRP4, RASIP1, RASL12, RASSF4, RBCK1, RBKS, RBPMS, RCSD1, RDH16, REEP6, REM1, RENBP, RETSAT, RGCC, RGN, RGS11, RGS20, RGS22, RHBDF1, RHBDF2, RHBDL1, RHOC, RHOJ, RHPN2, RIBC1, RIBC2, RIDA, RILP, RILPL2, RIN3, RIPK3, RLBP1, RNASE1, RNASET2, RND2, RNF135, RNF144B, RNF167, RNF224, RNF32, RNPEPL1, ROM1, ROPN1L, RORC, RPGR, RPH3AL, RPL3L, RPS6KA4, RRAD, RRAS, RREB1, RSPH1, RTKN, RTP4, RUNX1, RUNX3, RYR1, S100A11, S100A13, S100A14, S100A16, S100A2, S100A3, S100A6, SAT1, SAXO4, SAXO5, SCAMP2, SCAMP4, SCARA3, SCARB1, SCARF1, SCARF2, SCGB2A1, SCRN2, SCUBE2, SDC4, SDCBP2, SDF4, SDR42E2, SDS, SDSL, SEC14L2, SEC14L4, SEC14L6, SEC16B, SELENBP1, SELENOV, SEMA3G, SEPTIN1, SERPINA1, SERPINA3, SERPINB1, SERPINB6, SERPINB9, SERTAD1, SFT2D1, SFXN5, SGSH, SHC2, SHE, SHFL, SHISA4, SHROOM1, SIDT2, SIPA1, SIRPG, SIRT2, SLC10A1, SLC11A1, SLC12A3, SLC12A4, SLC12A9, SLC13A5, SLC14A1, SLC15A3, SLC16A11, SLC23A1, SLC25A18, SLC25A28, SLC25A35, SLC25A48, SLC27A1, SLC27A3, SLC27A5, SLC2A5, SLC34A3, SLC35D2, SLC35H1, SLC38A12, SLC38A3, SLC39A13, SLC3A2, SLC41A1, SLC43A1, SLC44A2, SLC44A3, SLC47A2, SLC48A1, SLC49A3, SLC4A4, SLC50A1, SLC51B, SLC52A3, SLC5A4, SLC5A9, SLC66A3, SLC6A16, SLC6A8, SLC7A10, SLC8B1, SLC9A9, SLCO2B1, SMAD7, SMARCD2, SMIM3, SMIM5, SMOC2, SMOX, SNTA1, SNTB1, SOCS1, SORBS3, SORCS2, SOX13, SOX17, SOX18, SOX8, SP100, SP110, SP140L, SPACA9, SPAG6, SPAG8, SPARCL1, SPATA18, SPATA20, SPATA24, SPATA3, SPATA4, SPATA6, SPATS1, SPEF1, SPI1, SPMIP6, SPOCD1, SPOCK2, SPRY2, SPSB1, SQOR, SQSTM1, SRARP, SRD5A2, SREBF1, SRGN, SRPK3, SRPX, SSC5D, SSH3, SSPN, ST6GALNAC1, ST6GALNAC2, ST6GALNAC4, ST6GALNAC6, STARD8, STAT5A, STAT6, STBD1, STING1, STOML3, STPG3, STUB1, STX11, SUGCT, SWI5, SYNE3, SYNGR2, SYTL1, SYTL4, TAGLN, TAL1, TAMALIN, TAP1, TAPBP, TAPBPL, TAS1R1, TBX2, TBX3, TBX6, TBXA2R, TCEA2, TCEA3, TCF7, TCIRG1, TCL1A, TCN2, TECR, TEKT1, TEKT3, TEKT4, TENT5B, TESC, TEX26, TEX264, TFAP2E, TFEB, TFF3, TGFB1, TGFB3, TGM2, TGM3, THBS3, THEMIS2, TIE1, TIMP1, TIMP3, TIMP4, TINAGL1, TLCD1, TLCD2, TLR2, TM9SF1, TMBIM1, TMCO4, TMEM102, TMEM106A, TMEM129, TMEM134, TMEM141, TMEM150A, TMEM156, TMEM176B, TMEM179B, TMEM184A, TMEM184B, TMEM190, TMEM204, TMEM205, TMEM219, TMEM222, TMEM223, TMEM238, TMEM243, TMEM255A, TMEM270, TMEM35B, TMEM37, TMEM42, TMEM45B, TMEM51, TMEM54, TMIGD2, TMPRSS5, TMPRSS9, TMT1A, TNFAIP3, TNFRSF14, TNFRSF1A, TNFRSF1B, TNFSF12, TNFSF12-TNFSF13, TNFSF13, TNK2, TNNI3, TNS1, TNXB, TOB1, TOGARAM2, TOM1, TOR4A, TP53AIP1, TPCN1, TPP1, TPPP2, TPPP3, TPST2, TRAF1, TRAF3IP2, TREM1, TREX1, TRIL, TRIM22, TRIM29, TRIM38, TRIM47, TRIM7, TRIM8, TRPM4, TSC22D3, TSC22D4, TSNAXIP1, TTC16, TTC29, TTC34, TTLL10, TTLL6, TTLL9, TTYH1, TUBA4B, TXNRD2, TYK2, TYMP, TYROBP, TZMP1, UAP1L1, UBA7, UBTD1, UBXN11, UCN, UNC13D, UNC5CL, UNC93B1, UPB1, UPP1, USHBP1, VAMP3, VAMP5, VASN, VAX2, VEGFB, VMO1, VPREB3, VSIR, VWA1, VWA2, VWA3A, VWA3B, VWA5B1, WAS, WDR38, WDR93, WFDC1, WFS1, WIPI1, WTIP, XAF1, XYLT2, ZBTB7B, ZBTB7C, ZC2HC1C, ZC3H12A, ZC3H12D, ZCCHC24, ZCWPW1, ZDHHC1, ZDHHC11, ZDHHC24, ZFYVE21, ZMYND10, ZMYND12, ZMYND15, ZNF385A, ZNF469, ZNF580, ZNF688, ZP1

Column: 12993_2022_191_MOESM1_ESM.xlsx-Sheet4-Unnamed_1
Caption: Genes whose expression pattern correlated with DCX, COMT, and FMR**1**  Additional file 1: Workbook S1. DCX, COMT, and FMR1 hippocampal gene correlates
Genes (717): AACS, ABL2, ABRACL, ACAT2, ACTR1A, ACTR3, ACTR8, ADD2, ADSS2, AFDN, AFF3, AFF4, AGTPBP1, AKT3, ALG11, ALKBH8, ALPK1, ALS2, AMER1, ANAPC1, ANKRD12, ANKRD28, ANKRD50, AP1AR, AP1G1, AP4E1, APAF1, API5, ARHGEF2, ARID4A, ARID4B, ARK2C, ARMC1, ARMC8, ARMCX5, ARPC5, ASNSD1, ASXL3, ATAD2B, ATF7IP, ATP1B3, ATP8A2, ATRX, ATXN3, ATXN7L1, AUTS2, AVL9, AZIN1, BACH2, BCL11A, BCL11B, BCLAF1, BICD1, BLOC1S6, BRCC3, BRWD3, BZW2, C10orf88, C2CD5, CAB39, CADM1, CAMSAP1, CAND1, CAPN14, CASP8AP2, CAVIN4, CBLB, CCAR1, CCDC112, CCDC186, CCNT2, CCNYL1, CCP110, CCSAP, CCSER1, CCT5, CCT6A, CD200, CDC27, CDC42EP3, CDC5L, CDC7, CDK19, CDV3, CELF1, CELSR3, CEP120, CEP15, CEP170, CEP78, CEP85, CEP85L, CERS6, CGGBP1, CHAMP1, CHD9, CHML, CHMP3, CHRNA5, CHUK, CLMP, CLVS1, CLVS2, CNOT2, CNOT6, COA7, COMMD2, COP1, COPS3, COQ3, CPSF6, CREB1, CSDE1, CSE1L, CSGALNACT2, CSNK1G1, CSNK1G3, CSRNP2, CSRNP3, CSTF3, CTCF, CTPS1, CTR9, CUL1, CUL2, CUL3, CUL5, CWC22, CXADR, CYB5R4, CYRIB, DAAM1, DACT1, DCAF17, DCC, DCP2, DCTN5, DCUN1D5, DDX10, DDX20, DDX21, DDX3X, DDX46, DDX5, DENND5B, DENR, DGKI, DHX15, DHX29, DHX36, DHX57, DICER1, DIS3, DIXDC1, DNAJA1, DNM1L, DYNC1LI1, DYRK2, EAF1, EDRF1, EFNB2, EIF2A, EIF2AK4, EIF4G2, ELAPOR1, ELAVL2, ELAVL4, ELOVL6, ELP2, EML1, ENC1, ENOX1, EPB41L3, EPC2, EPHA3, EPHA4, EPHA7, EPM2AIP1, ERCC4, ERCC5, ERCC6L2, ETNK1, EXO5, EXOC6, EXOG, FAM117B, FAM217B, FANCL, FASTKD1, FAT4, FAXC, FBXO11, FBXO45, FEM1B, FER, FERRY3, FGD4, FIG4, FLVCR1, FOCAD, FSD1L, FXR2, FYTTD1, G2E3, G3BP2, GATAD2B, GDAP2, GEN1, GFM2, GFPT1, GNL3, GPR12, GPR21, GPR63, GPRASP3, GPRIN3, GRIP1, GRPEL2, GSK3B, GTF3C4, GTPBP10, HAUS3, HBS1L, HCRTR2, HDAC2, HDGFL3, HDIP1, HDX, HEATR5B, HECA, HECTD1, HECW1, HEMK2, HERC1, HMG20A, HMGB3, HMGCR, HNRNPA3, HNRNPDL, HSDL1, HSPA14, HSPA4, HTD2, HUNK, HUS1, HYCC1, IBTK, ICE1, IGFBPL1, INIP, INO80D, INTS6, INTS7, IREB2, ITSN1, JAKMIP2, JMJD1C, JMY, JRK, KAT14, KAT6B, KBTBD6, KBTBD7, KCNA3, KCNB2, KCNH7, KCNRG, KDM6A, KHDRBS2, KIAA0408, KIAA1549, KIAA1586, KIDINS220, KIF21A, KIF2A, KLF7, KLF8, KLHL11, KLHL14, KLHL8, KPNA1, KPNA4, KPNA5, KRAS, L2HGDH, L3MBTL3, LARP1B, LATS1, LEO1, LGALSL, LHFPL5, LINS1, LIPG, LPGAT1, LRCH1, LRCH2, LRP12, LRPPRC, LRRTM2, LZIC, LZTS1, MACO1, MAGEE2, MAK16, MAP1B, MAP2, MAP3K7, MAPK6, MAPK8, MARK1, MATR3, MBOAT2, MCPH1, MCTS2, MED1, MED13, MED13L, MED7, MEGF9, METAP1, METTL8, MIOS, MLLT3, MMAA, MORC3, MPHOSPH10, MRPL30, MRPL42, MRPS30, MSANTD3, MSANTD4, MSH3, MTCL3, MTERF1, MTMR4, MTMR9, MYEF2, MYO5B, NAA15, NAA25, NAA30, NAA35, NBEA, NCBP1, NCOA2, NEDD4L, NEMP2, NEUROD6, NEXMIF, NFIB, NFX1, NFXL1, NFYA, NHEJ1, NHLH1, NKAPD1, NOL11, NOL4, NR2C2, NRDC, NSD1, NSD3, NSG1, NSUN3, NUAK1, NUFIP1, NUP58, NYAP2, OCIAD2, OGT, OLA1, ORC2, OSBPL8, OTUB2, PAK1IP1, PAK3, PAK5, PANK1, PANK3, PANX1, PAPOLG, PBRM1, PCDHB3, PCM1, PCNX1, PDE10A, PDE1A, PDE4D, PDE7A, PDIK1L, PDS5B, PGAP1, PGBD1, PHF14, PHF20, PHF20L1, PHIP, PHTF2, PIK3C2B, PIK3C3, PIK3CA, PITPNB, PLAA, PLCL2, PLEKHA8, PLK2, PLXNA4, POLB, POLR2B, POLR2D, POLR3A, POLR3B, POP1, PPA1, PPIP5K2, PPM1L, PPP1R17, PPP2R3A, PPP2R5E, PRDM10, PRDM2, PRDM4, PRDM8, PRKAR2B, PRKCI, PRR14L, PSMD1, PSMD11, PSME4, PSPC1, PTBP2, PUM2, PUS7L, PWWP2A, QTMAN, R3HCC1L, RAB39A, RABEP1, RAD1, RAD18, RAD50, RALGAPB, RALGPS2, RANBP2, RANBP6, RARS1, RASA1, RASAL2, RASL11B, RB1CC1, RBFOX2, RBM18, RBM48, RC3H2, RELCH, RESF1, REV1, RFX7, RGP1, RIC8B, RICTOR, RIF1, RIOK1, RLIM, RMP64, RNF111, RNF182, RNGTT, RNMT, ROBO2, RPP14, RPS6KA6, RPS6KB1, RPUSD4, RRP1B, RSBN1L, RSF1, RTF1, RUNX1T1, SACS, SBNO1, SCAF8, SCAI, SCAND3, SCYL2, SDAD1, SEC22A, SEC63, SECISBP2, SELENOI, SEMA3A, SEMA3C, SERAC1, SESTD1, SET, SETBP1, SETDB2, SEZ6, SFMBT1, SH3BP5, SHISA2, SHPRH, SIAH3, SLC24A5, SLC35D4, SLC36A4, SLC38A1, SLC39A6, SLC4A7, SLC4A8, SLC67A2, SLC6A15, SLCO5A1, SMARCAD1, SMIM14, SNRPB2, SNX30, SOX5, SPAST, SPATS2, SRP72, SRPK1, SRRM4, SSH2, ST18, STAM, STAU2, STK4, STMN1, STRAP, STRBP, STX6, STX7, SYT14, TAF2, TANGO6, TBC1D19, TBC1D31, TBPL1, TBR1, TCAF1, TCERG1, TCF20, TCF4, TCP1, TDRD3, TDRKH, TENM3, TENM4, TFAM, TFB2M, THSD7A, THSD7B, THUMPD1, TIAM2, TIGD2, TIMM8A, TIPRL, TMEFF1, TMEM169, TMEM170B, TMEM81, TNKS, TOMM20, TOMM70, TOP2B, TOPBP1, TPP2, TRIM24, TRIM33, TRIM36, TRIQK, TRMT6, TSLIG3B, TTC21B, TTC3, TTF1, TTL, U2SURP, UAP1, UBA6, UBE2K, UBE3A, UBE4B, UBP1, UBQLN1, UBR1, UBTD2, UBXN2B, UBXN7, UCK2, UGGT1, UPF2, UPF3B, USP13, USP14, USP33, USP37, USP42, USP47, USP6NL, USPL1, UTP11, UTP14A, UTP14C, UTP15, UTP20, VASH2, VEZT, VKORC1L1, VPS33A, VRK1, VTI1A, WAPL, WDR12, WDR3, WDR43, WDR47, WNK3, XPR1, XRCC5, YTHDC2, YTHDF2, YWHAQ, ZBED11, ZBTB11, ZBTB24, ZBTB35, ZBTB41, ZBTB44, ZBTB6, ZBTB8A, ZC3H6, ZC3H8, ZCCHC7, ZFP1, ZFP14, ZFP28, ZFP30, ZFP37, ZFP69B, ZFP82, ZFPM2, ZFTA, ZKSCAN2, ZMYM2, ZNF10, ZNF112, ZNF184, ZNF189, ZNF195, ZNF197, ZNF223, ZNF239, ZNF248, ZNF25, ZNF253, ZNF26, ZNF277, ZNF280D, ZNF281, ZNF286A, ZNF287, ZNF292, ZNF33A, ZNF33B, ZNF35, ZNF354A, ZNF354B, ZNF354C, ZNF398, ZNF420, ZNF430, ZNF451, ZNF462, ZNF484, ZNF486, ZNF493, ZNF506, ZNF510, ZNF518B, ZNF525, ZNF527, ZNF566, ZNF569, ZNF570, ZNF583, ZNF605, ZNF615, ZNF623, ZNF626, ZNF644, ZNF654, ZNF675, ZNF677, ZNF682, ZNF697, ZNF699, ZNF708, ZNF714, ZNF737, ZNF776, ZNF778, ZNF780B, ZNF791, ZNF84, ZNF845, ZNF892, ZNF91, ZNRF2, ZPR1, ZRANB1, ZSCAN2, ZUP1, ZWILCH, ZYG11B, ZZZ3

Column: 12993_2022_191_MOESM1_ESM.xlsx-Sheet4-Unnamed_3
Caption: Genes whose expression pattern correlated with DCX, COMT, and FMR**1**  Additional file 1: Workbook S1. DCX, COMT, and FMR1 hippocampal gene correlates
Genes (728): AACS, ABL2, ABRACL, ACAT2, ACTR1A, ACTR3, ACTR8, ADD2, ADSS2, AFDN, AFF3, AFF4, AGTPBP1, AKT3, ALG11, ALKBH8, ALPK1, ALS2, AMER1, ANAPC1, ANKRD12, ANKRD28, ANKRD50, AP1AR, AP1G1, AP4E1, APAF1, API5, ARHGEF2, ARID4A, ARID4B, ARK2C, ARMC1, ARMC8, ARMCX5, ARPC5, ASNSD1, ASXL3, ATAD2B, ATF7IP, ATP1B3, ATP8A2, ATRX, ATXN3, ATXN7L1, AUTS2, AVL9, AZIN1, BACH2, BCL11A, BCL11B, BCLAF1, BICD1, BLOC1S6, BRCC3, BRWD3, BZW2, C10orf88, C2CD5, C2orf15, CAB39, CADM1, CAMSAP1, CAND1, CAPN14, CASP8AP2, CAVIN4, CBLB, CCAR1, CCDC112, CCDC177, CCDC186, CCNT2, CCNYL1, CCP110, CCSAP, CCSER1, CCT5, CCT6A, CD200, CDC27, CDC42EP3, CDC5L, CDC7, CDK19, CDV3, CELF1, CELSR3, CEP120, CEP15, CEP170, CEP78, CEP85, CEP85L, CERS6, CGGBP1, CHAMP1, CHD9, CHML, CHMP3, CHRNA5, CHUK, CLMP, CLVS1, CLVS2, CNOT2, CNOT6, COA7, COMMD2, COP1, COPS3, COQ3, CPSF6, CREB1, CSDE1, CSE1L, CSGALNACT2, CSNK1G1, CSNK1G3, CSRNP2, CSRNP3, CSTF3, CTCF, CTPS1, CTR9, CUL1, CUL2, CUL3, CUL5, CWC22, CXADR, CYB5R4, CYRIB, DAAM1, DACT1, DCAF17, DCC, DCP2, DCTN5, DCUN1D5, DDX10, DDX20, DDX21, DDX3X, DDX46, DDX5, DDX52, DENND5B, DENR, DGKI, DHX15, DHX29, DHX36, DHX57, DICER1, DIS3, DIXDC1, DNAJA1, DNM1L, DYNC1LI1, DYRK2, EAF1, EDRF1, EFNB2, EIF2A, EIF2AK4, EIF4G2, ELAPOR1, ELAVL2, ELAVL4, ELOVL6, ELP2, EML1, ENC1, ENOX1, EPB41L3, EPC2, EPHA3, EPHA4, EPHA7, EPM2AIP1, ERCC4, ERCC5, ERCC6L2, ETNK1, EXO5, EXOC6, EXOG, FAM117B, FAM217B, FANCL, FASTKD1, FAT4, FAXC, FBXO11, FBXO45, FEM1B, FER, FERRY3, FGD4, FIG4, FLVCR1, FOCAD, FSD1L, FXR2, FYTTD1, G2E3, G3BP2, GATAD2B, GDAP2, GEN1, GFM2, GFPT1, GNL3, GPR12, GPR21, GPR63, GPRASP3, GPRIN3, GRIP1, GRPEL2, GSK3B, GTF3C4, GTPBP10, HAUS3, HBS1L, HCRTR2, HDAC2, HDIP1, HDX, HEATR5B, HECA, HECTD1, HECW1, HEMK2, HERC1, HMG20A, HMGB3, HMGCR, HNRNPA3, HNRNPDL, HSDL1, HSPA14, HSPA4, HUNK, HUS1, HYCC1, IBTK, ICE1, IGFBPL1, INIP, INO80D, INTS6, INTS7, IREB2, ITSN1, JAKMIP2, JMJD1C, JMY, JRK, KAT6B, KBTBD6, KBTBD7, KCNA3, KCNB2, KCNH7, KCNRG, KDM6A, KHDRBS2, KIAA0408, KIAA1549, KIAA1586, KIDINS220, KIF21A, KIF2A, KLF7, KLF8, KLHL11, KLHL14, KLHL23, KLHL8, KPNA1, KPNA4, KPNA5, KRAS, L2HGDH, L3MBTL3, LARP1B, LATS1, LCOR, LEO1, LGALSL, LHFPL5, LINS1, LIPG, LPGAT1, LRCH1, LRCH2, LRP12, LRPPRC, LRRTM2, LZIC, LZTS1, MACO1, MAGEE2, MAK16, MAP1B, MAP2, MAP3K7, MAPK6, MAPK8, MARK1, MATR3, MBOAT2, MCPH1, MED1, MED13, MED13L, MED7, MEGF9, METAP1, METTL8, MIOS, MLLT3, MMAA, MORC3, MPHOSPH10, MRPL30, MRPL42, MRPL45, MRPS30, MSANTD3, MSANTD3-TMEFF1, MSANTD4, MSH3, MTCL3, MTERF1, MTMR4, MTMR9, MYEF2, MYO5B, NAA15, NAA25, NAA30, NAA35, NBEA, NCBP1, NCOA2, NEDD4L, NEMP2, NEUROD6, NEXMIF, NFIB, NFX1, NFXL1, NFYA, NHEJ1, NHLH1, NKAPD1, NOL11, NOL4, NR2C2, NRDC, NSD1, NSD3, NSG1, NSUN3, NUAK1, NUDT3, NUFIP1, NUP58, NYAP2, OCIAD2, OGT, OLA1, ORC2, OSBPL8, OTUB2, PAK1IP1, PAK3, PAK5, PANK1, PANK3, PANX1, PAPOLG, PBRM1, PCDHB3, PCM1, PCNX1, PDE10A, PDE1A, PDE4D, PDE7A, PDIK1L, PDS5B, PGAP1, PGBD1, PHF14, PHF20, PHF20L1, PHIP, PHTF2, PIK3C2B, PIK3C3, PIK3CA, PITPNB, PLAA, PLCL2, PLEKHA8, PLK2, PLXNA4, POLB, POLR2B, POLR2D, POLR3A, POLR3B, POP1, PPA1, PPIP5K2, PPM1L, PPP1R17, PPP2R3A, PPP2R5E, PRDM10, PRDM2, PRDM4, PRDM8, PRKAR2B, PRKCI, PRR14L, PSMD1, PSMD11, PSME4, PSPC1, PTBP2, PUM2, PUS7L, PWWP2A, QTMAN, R3HCC1L, RABEP1, RAD1, RAD18, RAD50, RALGAPB, RALGPS2, RANBP2, RANBP6, RARS1, RASA1, RASAL2, RASL11B, RB1CC1, RBFOX2, RBM18, RBM48, RC3H2, RELCH, RESF1, REV1, RFX7, RGP1, RIC8B, RICTOR, RIF1, RIOK1, RLIM, RMP64, RNF111, RNF182, RNGTT, RNMT, ROBO2, RPP14, RPS6KA6, RPS6KB1, RPUSD4, RRP1B, RSBN1L, RSF1, RTF1, RUNX1T1, SACS, SBNO1, SCAF8, SCAI, SCAND3, SCYL2, SDAD1, SEC22A, SEC63, SECISBP2, SELENOI, SEMA3A, SEMA3C, SERAC1, SESTD1, SET, SETBP1, SETDB2, SEZ6, SFMBT1, SH3BP5, SHISA2, SHPRH, SIAH3, SLC24A5, SLC35D4, SLC36A4, SLC38A1, SLC39A6, SLC4A7, SLC4A8, SLC67A2, SLC6A15, SLCO5A1, SMARCAD1, SMIM14, SNRPB2, SNX29, SNX30, SOCS7, SOX5, SPAST, SPATS2, SRP72, SRPK1, SRRM4, SSH2, ST18, STAM, STAU2, STK4, STMN1, STRAP, STRBP, STX6, STX7, SYNRG, SYT14, TAF2, TANGO6, TBC1D19, TBC1D31, TBPL1, TBR1, TCAF1, TCERG1, TCF20, TCF4, TCP1, TDRD3, TDRKH, TENM4, TFAM, TFB2M, THSD7A, THSD7B, THUMPD1, TIAM2, TIGD2, TIMM8A, TIPRL, TMEFF1, TMEM169, TMEM170B, TMEM81, TNKS, TOMM20, TOMM70, TOP2B, TOPBP1, TPP2, TRIM24, TRIM33, TRIM36, TRIQK, TRMT6, TSLIG3B, TTC21B, TTC3, TTF1, TTL, U2SURP, UAP1, UBA6, UBE2K, UBE2NL, UBE3A, UBE4B, UBP1, UBQLN1, UBR1, UBTD2, UBXN2B, UBXN7, UCK2, UGGT1, UPF2, UPF3B, USP13, USP14, USP27X, USP33, USP37, USP42, USP47, USP6NL, USPL1, UTP11, UTP14A, UTP14C, UTP15, UTP20, VASH2, VEZT, VKORC1L1, VPS33A, VRK1, VTI1A, WAPL, WDR12, WDR3, WDR43, WDR47, WNK3, XKR7, XPR1, XRCC5, YTHDC2, YTHDF2, YWHAQ, ZBED11, ZBTB11, ZBTB24, ZBTB35, ZBTB41, ZBTB44, ZBTB6, ZBTB8A, ZC3H6, ZC3H8, ZCCHC7, ZFP1, ZFP14, ZFP28, ZFP30, ZFP37, ZFP69B, ZFP82, ZFPM2, ZFTA, ZKSCAN2, ZMYM2, ZNF10, ZNF184, ZNF189, ZNF195, ZNF197, ZNF2, ZNF223, ZNF239, ZNF248, ZNF25, ZNF253, ZNF26, ZNF277, ZNF280D, ZNF281, ZNF285, ZNF286A, ZNF287, ZNF292, ZNF33A, ZNF33B, ZNF35, ZNF354A, ZNF354B, ZNF354C, ZNF398, ZNF420, ZNF430, ZNF451, ZNF462, ZNF484, ZNF486, ZNF493, ZNF506, ZNF510, ZNF518B, ZNF525, ZNF527, ZNF566, ZNF569, ZNF570, ZNF578, ZNF583, ZNF595, ZNF605, ZNF615, ZNF623, ZNF626, ZNF644, ZNF654, ZNF670, ZNF675, ZNF677, ZNF682, ZNF697, ZNF699, ZNF708, ZNF714, ZNF737, ZNF776, ZNF778, ZNF780B, ZNF791, ZNF84, ZNF845, ZNF91, ZNRF2, ZPR1, ZRANB1, ZSCAN2, ZUP1, ZWILCH, ZYG11B, ZZZ3

Column: 12993_2022_191_MOESM1_ESM.xlsx-Sheet5-Unnamed_1
Caption: Genes whose expression pattern correlated with DCX, COMT, and FMR**1**  Additional file 1: Workbook S1. DCX, COMT, and FMR1 hippocampal gene correlates
Genes (579): ABCD2, ABCE1, ABI2, ACBD3, ACSM3, ACTR2, ADK, AFF4, AGGF1, AGL, AHCTF1, ALG11, AMMECR1, ANGEL2, ANKRD13C, ANP32E, AP4E1, AP5M1, API5, APPBP2, APPL1, ARFIP1, ARHGAP12, ARHGAP5, ARID4A, ARID4B, ARK2N, ARL14EP, ARL5A, ARL5B, ARMC1, ARMH4, ARPP19, ARSK, ASAP1, ASAP2, ATE1, ATF1, ATL2, ATM, ATP11B, ATP13A3, ATRX, AZI2, BACH1, BAG4, BCAT1, BCLAF1, BLM, BLTP3A, BLTP3B, BMPR2, BMS1, BNIP3L, BPNT2, BRD7, BROX, BRWD1, BRWD3, BZW1, C11orf58, C1orf21, C2CD5, C2orf69, C3orf38, C5orf24, CAAP1, CAB39, CACUL1, CALU, CANX, CAP1, CARF, CARNMT1, CASP8AP2, CBLL1, CBR4, CCDC117, CCDC43, CCDC88A, CDC27, CDC40, CDC42SE2, CDC5L, CDC73, CDKL3, CEBPZ, CENPC, CEP20, CEP350, CEP57L1, CEP76, CEP97, CHCHD7, CHD9, CHMP1B, CHMP3, CHUK, CKAP2, CLDN12, CLINT1, CLSPN, CLVS2, CNOT4, CNOT7, COA1, COG6, COMMD10, COPB2, CPSF2, CRBN, CREB1, CRNKL1, CUL3, CUL4B, CUL5, CWC22, CYB5R4, DARS2, DBT, DCK, DCPH1, DDHD1, DDX1, DDX10, DDX18, DENND4A, DENND5B, DHX36, DIAPH3, DLAT, DLD, DMXL1, DNAJA2, DNAJC10, DNAJC24, DNTTIP2, DPY19L3, DPY19L4, DR1, DTWD1, DUS4L, E2F3, EAF1, ECD, EEA1, EHBP1, EID1, EIF2AK4, EIF2S1, EIF3A, EML5, ENAH, ENTPD1, ERCC6L2, ERGIC2, ESCO1, ESF1, ETNK1, ETV3, EXOC5, FAM217B, FAM91A1, FBXL3, FBXO11, FCHO2, FGFR1OP2, FIP1L1, FMR1, FNDC3A, FNIP1, FPGT, FRS2, FSTL5, GABPA, GATC, GCFC2, GFM1, GLCCI1, GLIPR1, GLO1, GMCL1, GMCL2, GOLGA5, GOLPH3, GOPC, GORAB, GOSR1, GPATCH11, GPATCH2, GPBP1, GTF2A1, GTPBP10, GUF1, GULP1, GXYLT1, H2AZ2, HACE1, HBS1L, HCCS, HDAC9, HEATR1, HELZ, HERC4, HNRNPA3, HNRNPH2, HNRNPLL, HOOK3, HS6ST2, HSPA13, HSPA9, HTATSF1, IARS2, IBTK, IDE, IFT80, IKZF5, IMMT, IMPACT, INSIG2, INTS2, INTS6, IPMK, IPO11, IPO7, IPO8, ITCH, ITGB8, JAK2, KANSL1L, KATNAL1, KCTD3, KDM7A, KIAA1143, KIAA1586, KIF21A, KIF5B, KIFBP, KIN, KITLG, KLF3, KLHL15, KMO, KPNA4, KRIT1, KRR1, KYAT3, L2HGDH, LARP1B, LARP4, LEMD3, LIN52, LIN54, LNPK, LRBA, LRP6, LRRC40, LRRC58, LRRCC1, LTN1, LYSMD3, MACIR, MAGI3, MANEA, MAP4K3, MAT2B, MBIP, MED13, MED4, MIA3, MIB1, MIER1, MIMS1, MINDY2, MIS18BP1, MKLN1, MMUT, MOB1A, MOB1B, MORC3, MRE11, MRPL19, MRPL35, MSANTD4, MSH3, MTDH, MTIF2, MTMR6, MTREX, MTX3, MYEF2, MYO1B, NAA50, NAF1, NARS1, NBN, NBR1, NCK1, NF1, NIPBL, NKRF, NOC3L, NPAT, NUCKS1, NUDT12, NUDT15, NUDT21, NUFIP1, NUFIP2, NUP58, OPA1, OSBP, OSBPL8, OTUD4, OTUD6B, PAIP2, PALS1, PAPOLA, PAQR3, PARP1, PARP11, PCM1, PCMTD1, PCNP, PCNX1, PDE12, PDGFD, PDS5B, PDZD8, PEG3, PFN2, PGGT1B, PGRMC2, PHF10, PHF3, PHKB, PIK3C2A, PIK3C3, PIK3CA, PIK3R4, PIKFYVE, PITPNB, PKN2, PLAA, PM20D2, PNRC2, POLI, POLK, POLR2M, PPHLN1, PPIG, PPIL4, PPM1A, PPM1B, PPM1L, PPP1CB, PPP1CC, PPP1R12A, PPP2CA, PPP2R2A, PPP4R2, PPP6C, PPP6R3, PRKAA1, PRKAA2, PRKCI, PRMT3, PRP4K, PRPF18, PRPF38A, PSIP1, PTPN4, PUM2, QSER1, RAB23, RAB3GAP2, RAB8B, RABL3, RAD21, RALGAPB, RANBP2, RANBP9, RAP2A, RAP2C, RAVER2, RB1, RB1CC1, RBBP5, RBBP8, RBM18, RBM26, RBM27, RCBTB1, RCN2, RDX, RFC1, RHOT1, RIF1, RLIM, RMND5A, RO60, ROCK1, ROCK2, RPAP3, RPE, RPRD1A, RPS6KA3, RPS6KA5, RPS6KB1, RRP15, RSF1, SACM1L, SACS, SATB1, SBNO1, SCAF11, SCRN1, SCRN3, SEC23IP, SEC63, SEL1L, SENP2, SENP6, SENP7, SESN3, SETX, SGCB, SHPRH, SIKE1, SIPA1L2, SKIL, SLC10A7, SLC24A5, SLC25A24, SLC25A40, SLC30A9, SLC33A1, SLC39A10, SLMAP, SLU7, SMARCA5, SMC2, SMCHD1, SMIM15, SMNDC1, SNAPC3, SNRNP27, SNX13, SNX16, SOCS4, SP3, SPDYA, SPOPL, SPTLC1, SPTY2D1, SRFBP1, SRSF10, STAG2, STAM, STAM2, STK38L, STRN3, SUCO, SUGT1, SUZ12, SYNCRIP, TAF1B, TAF9B, TAOK1, TASOR, TAX1BP1, TBC1D15, TBC1D23, TBCEL, TBL1XR1, TCAIM, TDP2, TERF1, TET2, TFCP2, THAP5, THUMPD1, TIAL1, TIMM21, TM9SF3, TMED5, TMEM106B, TMEM135, TMEM170B, TMEM242, TMEM263, TMEM33, TMEM65, TMF1, TMTC3, TMX3, TOGARAM1, TOP1, TOX, TPP2, TRAPPC13, TRAPPC8, TRIM23, TRIM33, TRIP11, TRIP12, TRNT1, TSLIG3B, TSN, TSNAX, TTC21B, TTC33, TUBGCP3, TUT7, TWSG1, TXNDC16, TYW5, UBA2, UBE2W, UBE3A, UBR1, UBR3, UBR7, UBXN4, UCHL5, UEVLD, UFL1, URI1, USO1, USP16, USP33, USP38, USP47, USP8, USP9X, UTP11, UTP14C, UTP23, VCPIP1, VPS26A, VPS37A, VWA8, WAC, WAPL, WASHC4, WASHC5, WBP11, WBP4, WDFY1, WDR26, WRN, XPO4, XPOT, XRN1, YAF2, YES1, YME1L1, YTHDF3, ZBTB11, ZBTB44, ZC3H12C, ZC3H14, ZDBF2, ZDHHC15, ZDHHC21, ZEB1, ZFP91, ZFR, ZNF106, ZNF227, ZNF507, ZNF615, ZNF644, ZNF654, ZNF680, ZNF721, ZNF770, ZNF800, ZRANB2
